Source: Rummagene, which extracts columns of genes from supplementary tables. Genes are given as human symbols even where the study used another organism, and not in the table's order.

Genes (9): CEACAM1, CIITA, IRF1, IRF2, LGALS9, TBP, ULBP2, ULBP3, USF1
Column: MOL2-19-3096.nxml--Target

Paper: PMC12591318
